Paper: PMC12462311
Gene lists read by software from the paper's tables and supplementary files (Rummagene). Names were converted to human gene symbols, whatever the organism studied; row order is not kept.

Column: 12967_2025_7010_MOESM1_ESM.docx-0-Gene; 12967_2025_7010_MOESM3_ESM.xlsx-TableS3-Unnamed_2; 12967_2025_7010_MOESM4_ESM.docx-0-Gene; 12967_2025_7010_MOESM7_ESM.xlsx-TableS3-Unnamed_2; 12967_2025_7010_MOESM8_ESM.docx-0-Gene
Genes (30): CDC45 CDCA5 CDT1 CENPU CLSPN DIAPH3 DTL EXO1 FAM111B FANCI H2AZ1 HELLS LAIR2 MCM4 MELK MYBL2 NCAPH NLRP1 NUF2 ORC6 PCLAF PCNA PKMYT1 RUNX3 TK1 TUBA1B TYMS UHRF1 XCL2 ZNF367

Column: 12967_2025_7010_MOESM2_ESM.xlsx-TableS2-Table_S2_Markers_of_macrophage_phenotypes; 12967_2025_7010_MOESM6_ESM.xlsx-TableS2-Table_S3_Markers_of_macrophage_phenotypes
Genes (19): CCL5 CCR7 CD40 CD80 CD86 CXCL10 CXCL11 CXCL9 FCGR1A IDO1 IL1A IL1B IL6 IRF1 IRF5 KYNU MARCO NOS2 TNF

Column: 12967_2025_7010_MOESM2_ESM.xlsx-TableS2-Unnamed_1; 12967_2025_7010_MOESM6_ESM.xlsx-TableS2-Unnamed_1
Genes (46): ARG1 ARG2 CCL13 CCL17 CCL18 CCL20 CCL22 CCL24 CCL4 CD163 CD200R1 CD274 CD276 CLEC7A CSF1R CTSA CTSB CTSD EGF FASLG FCER2 FN1 IL10 IL1R2 IL1RN IL4R IRF4 LYVE1 MARCO MMP14 MMP19 MMP9 MRC1 MSR1 PDCD1LG2 TGFB1 TGFB2 TGFB3 TNFSF12 TNFSF8 VEGFA VEGFB VEGFC VEGFD VTCN1 WNT7B

Column: 12967_2025_7010_MOESM2_ESM.xlsx-TableS2-Unnamed_4; 12967_2025_7010_MOESM6_ESM.xlsx-TableS2-Unnamed_4
Genes (97): ANLN ANP32E ATAD2 AURKA AURKB BIRC5 BLM BRIP1 BUB1 CASP8AP2 CBX5 CCNB2 CCNE2 CDC20 CDC25C CDC45 CDC6 CDCA2 CDCA3 CDCA7 CDCA8 CDK1 CENPA CENPE CENPF CENPU CHAF1B CKAP2 CKAP2L CKAP5 CKS1B CKS2 CLSPN CTCF DLGAP5 DSCC1 DTL E2F8 ECT2 EXO1 FEN1 G2E3 GAS2L3 GINS2 GMNN GTSE1 HELLS HJURP HMGB2 HMMR JPT1 KIF11 KIF20B KIF23 KIF2C LBR MCM2 MCM4 MCM5 MCM6 MKI67 MSH2 NASP NCAPD2 NDC80 NEK2 NUF2 NUSAP1 PCNA PIMREG POLA1 POLD3 PRIM1 PSRC1 RAD51 RAD51AP1 RANGAP1 RFC2 RPA2 RRM1 RRM2 SLBP SMC4 TACC3 TIPIN TMPO TOP2A TPX2 TTK TUBB4B TYMS UBE2C UBR7 UHRF1 UNG USP1 WDR76

Column: 12967_2025_7010_MOESM3_ESM.xlsx-TableS3-Table_S3_Expression_program_s_top_30_weighted_genes; 12967_2025_7010_MOESM7_ESM.xlsx-TableS3-Table_S4_Expression_program_s_top_30_weighted_genes
Genes (55): ANKRD36B ASH1L CFL1 CHCHD2 COL27A1 COXFA4 DDX17 FLNB FUS GAPDH GOLGB1 MLLT6 N4BP2L2 NKTR NPIPB15 PARK7 PILRB PNISR POLR2L PPIA PRDX1 PRDX2 RBM6 RNF213 RPL10 RPL28 RPL35 RPL7A RPL8 RPLP0 RPLP1 RPS12 RPS13 RPS14 RPS15 RPS2 RPS26 RPS27A RPS3 RPS3A RPS4X RPS5 RPS7 RPS8 SGSM2 SMG1 SRRM2 SYNE2 TARBP1 TRPS1 TTC14 UBA6 UQCRH VMP1 ZKSCAN1

Column: 12967_2025_7010_MOESM3_ESM.xlsx-TableS3-Unnamed_1; 12967_2025_7010_MOESM7_ESM.xlsx-TableS3-Unnamed_1
Genes (30): CFL1 CHCHD2 COXFA4 GAPDH PARK7 POLR2L PPIA PRDX1 PRDX2 RPL10 RPL28 RPL35 RPL7A RPL8 RPLP0 RPLP1 RPS12 RPS13 RPS14 RPS15 RPS2 RPS26 RPS27A RPS3 RPS3A RPS4X RPS5 RPS7 RPS8 UQCRH

Column: 12967_2025_7010_MOESM3_ESM.xlsx-TableS3-Unnamed_3; 12967_2025_7010_MOESM7_ESM.xlsx-TableS3-Unnamed_3
Genes (30): B2M BST2 CALML5 CD63 CD74 CD9 CTSD HLA-A HLA-B HLA-C HLA-DRB1 IFI27 IFI6 ITM2B KRT19 LAMP2 LGALS3BP LY6E P4HB PKM PRDX1 PSME2 SPINT2 SSR4 SUB1 TIMP1 TMEM59 TMSB10 UBB WFDC2

Column: 12967_2025_7010_MOESM3_ESM.xlsx-TableS3-Unnamed_4; 12967_2025_7010_MOESM7_ESM.xlsx-TableS3-Unnamed_4
Genes (30): ATF3 BTG2 CLDN4 CSRNP1 DNAJB1 DUSP1 EFNA1 EGR1 ELF3 FOS FOSB GADD45B HES1 IER2 IER3 IRF1 JUN JUNB KLF6 LMNA MAFF MYC NR4A1 PPP1R15A RHOB RND1 SOCS3 TRIB1 UBC ZFP36

Column: 12967_2025_7010_MOESM3_ESM.xlsx-TableS3-Unnamed_5; 12967_2025_7010_MOESM7_ESM.xlsx-TableS3-Unnamed_5
Genes (28): ADM ALDOA ANKRD37 ARLN BNIP3 BNIP3L DDIT4 EGLN3 EIF1 ENO1 ENO2 ERO1A FAM162A FTH1 FTL GAPDH GPI HACL2 HILPDA HK2 LDHA NDRG1 P4HA1 PGK1 SLC16A3 SLC2A1 TPI1 VEGFA

Column: 12967_2025_7010_MOESM3_ESM.xlsx-TableS3-Unnamed_6; 12967_2025_7010_MOESM7_ESM.xlsx-TableS3-Unnamed_6
Genes (29): ABI3 AIF1 APOE C1QB C1QC CD300A CD68 CD74 FCER1G HAMP HAVCR2 HLA-DPA1 HLA-DPB1 HLA-DQA1 HLA-DQA2 HLA-DQB1 HLA-DRA HLA-DRB1 HLA-DRB5 HTRA1 LAIR1 LAPTM5 LY86 PLD4 PRKCB RGS1 SPP1 TREM2 TYROBP
